Gene lists read by software from the paper's tables and supplementary files (Rummagene). Names were converted to human gene symbols, whatever the organism studied; row order is not kept.

Genes (7): CD24 CD44 CD47 CSF2RA ERBB2 FUT4 MUC1
Column: cells-10-01303.nxml--Markers
Caption: and cancer cell markers to study the KAIMRC2 cell line phenotype. As evident from **Table 1**  Immunoprofiling of the KAIMRC2 cell line. A strong panel of fibroblasts, epithelial, and stem cell biomarkers was used to characterize the cells by flow cytometry. Strongly positive CD47 and CD49c hints toward this cell line’s epithelial lineage, whereas strongly positive CD44, E-cadherin and ALDH-1A1 indicate CSCs potential of the KAIMRC2 cell lineMDA-MB231CD47CD116SSEA-1HER-2CD49cCD227VimentinCD24EpCAM-EBA1CD44E-cadherinALDH-1A1

Paper: PMC8225085
